Gene lists read by software from the paper's tables and supplementary files (Rummagene). Names were converted to human gene symbols, whatever the organism studied; row order is not kept.

Genes (9): IKBKB, IL1A, IRAK1, NGFR, NOD1, NOD2, RIPK2, TLR2, TLR4
Column: BMRI2015-408169.pdf-4-Unnamed_0

Paper: PMC4398947
